Paper: PMC11285139
Gene lists read by software from the paper's tables and supplementary files (Rummagene). Names were converted to human gene symbols, whatever the organism studied; row order is not kept.

Column: 12964_2024_Article_1749.nxml-Table_1-Gene
Genes (9): GLRX3 HNRNPA0 PIK3R1 PIN1 PPP1CB PRKACA RACK1 SFN TWF2

Column: 12964_2024_1749_MOESM1_ESM.xlsx-FinalProteinList-Official_Gene_Symbol
Genes (460): AAMDC ACAT1 ACLY ACTB ACTC1 ACTG1 ACTN1 ACTN2 ACTN4 ACTR1A ACTR2 ACTR3 ACTR3B ADSL ADSS2 AHCY AIF1L AIFM1 AK2 AKR1A1 ALDH18A1 ALDOA ARPC3 ARPC4 ARPC5L ATP1A1 ATP1B3 ATP5F1A ATP5F1B ATP5ME ATP5PB ATP5PO ATP6V1A BCAP31 BOLA2 BSG BZW2 CA6 CACYBP CALD1 CANX CAPZA1 CAPZA2 CAPZB CBS CCDC124 CCT2 CCT3 CCT4 CCT5 CCT6A CCT7 CCT8 CDK1 CDO1 CFL1 CFL2 CKB CKMT1A CLNS1A CLTC CLTCL1 CNBP CNN3 COPA COPB2 COPS4 CORO1A CORO1B CORO1C COX4I1 CPVL CRABP1 CRKL CS CST4 CTH CTNNA1 CTPS1 CTPS2 CTTN DBN1 DCD DCTPP1 DDOST DDX17 DDX39B DDX5 DHX30 DHX9 DNAJA1 DNAJC7 DRG1 DSG1 DSP DSTN DUT EEF1A2 EEF1B2 EEF1D EEF1G EEF2 EFHD2 EFTUD2 EIF2S1 EIF2S3 EIF3CL EIF3H EIF3I EIF3K EIF4A1 EIF4A3 EIF4B EIF5A ELAVL1 EMD ENO1 EPB41L2 ERH ETHE1 EZR FAM162A FARSB FASN FAU FKBP4 FLII FLNA FLNB GANAB GAPDH GART GLMN GLOD4 GLRX3 GLUL GMPS GNAS GOT2 GSPT1 GSR GSTM2 GSTP1 H1-2 H1-3 H1-4 H2AX H2BC4 H2BK1 H4C1 HADHB HCFC1 HDHD5 HNRNPA0 HNRNPA1 HNRNPA1L2 HNRNPA2B1 HNRNPA3 HNRNPAB HNRNPC HNRNPCL3 HNRNPD HNRNPDL HNRNPF HNRNPH1 HNRNPK HNRNPL HNRNPM HNRNPR HNRNPU HPRT1 HSD17B10 HSP90AA1 HSP90AB1 HSP90B1 HSPA1A HSPA1L HSPA4 HSPA5 HSPA6 HSPA8 HSPA9 HSPB1 HSPD1 HSPE1 HSPH1 IARS1 IFT172 IGF2BP1 IGF2BP3 IGL ILF2 IMPDH2 INA ITPA JUP KHDRBS2 KHSRP KIF11 KPNA2 KPNA6 KPNB1 KRT1 KRT6B KRT9 LAMP2 LARS1 LCN1 LCP1 LDHA LIMA1 LMNA LMNB1 LRPPRC LRRC40 MAP4 MARS1 MAT2A MAT2B MCM5 MDH2 MIF MRPL17 MRPS27 MRPS28 MSH5 MSN MSRB2 MTHFD1 MTHFD1L MVD MYH10 MYH9 MYL12A NAMPT NASP NDUFS3 NME1 NONO NPM1 NUCLEOLIN NUDC P4HB PA2G4 PABPC1 PABPC4 PABPN1 PAICS PARP1 PCBP1 PCBP2 PCBP3 PCMT1 PDCD4 PDCD6IP PDHA1 PDIA3 PDIA4 PDIA6 PDLIM1 PFAS PFDN2 PFN1 PGD PGK1 PGLS PGP PGRMC1 PHB2 PHGDH PIGR PIN1 PKM PLS1 PLS3 POTEE POTEJ PPA1 PPIB PPM1A PPM1B PPP1CA PPP1CB PPP1R12A PPP1R9B PPP2R1A PRAF2 PRDX2 PRDX3 PRDX6 PRKACA PRKCSH PRMT5 PRPH PRPS2 PSMA1 PSMA3 PSMA4 PSMA5 PSMA6 PSMC3 PSMC4 PSMC6 PSMD11 PTBP1 PTPN11 PYCR1 QARS1 RAB11A RAB14 RAB5C RAB6A RAB6B RACK1 RAN RANBP1 RBBP4 RBM3 RDX RNH1 RNPEP RPL10 RPL10A RPL11 RPL12 RPL13 RPL14 RPL15 RPL22 RPL23 RPL23A RPL26 RPL29 RPL3 RPL30 RPL31 RPL38 RPL4 RPL5 RPL6 RPL7 RPL7A RPL8 RPLP0 RPN1 RPS10 RPS11 RPS12 RPS13 RPS14 RPS16 RPS17 RPS19 RPS2 RPS20 RPS21 RPS25 RPS27L RPS28 RPS29 RPS3 RPS4X RPS4Y2 RPS5 RPS8 RPS9 RPSA RTCB RUVBL1 RUVBL2 S100A8 SCO1 SCYL2 SDHB SEC22B SEPTIN11 SERBP1 SERPINA7 SF3A1 SFN SFPQ SFXN1 SFXN3 SHMT2 SHTN1 SLC1A5 SLC25A11 SLC25A24 SLC25A3 SLC25A4 SLC25A5 SLC3A2 SLIRP SLPI SND1 SNRPD3 SNRPG SPTAN1 SPTBN1 SPTBN2 SRM SRP14 SRSF3 SRSF9 SSBP1 STIP1 STOML2 STRAP SYNCRIP TAF4 TCP1 TFRC TKT TMED9 TMEM109 TMEM33 TMOD1 TMOD3 TMPO TMX1 TNPO1 TPD52L2 TPM3 TPM4 TRAP1 TSPAN3 TTC1 TUBA1A TUBA3C TUBB TUBB2A TUBB4A TUBB4B TUFM TWF1 TWF2 TXNDC5 TXNL1 UBA1 UBE2V1 UGGT1 UNC5D UQCRC1 UTS2 VARS1 VAT1 VCP VDAC2 VIM VPS4B WDR1 WDR77 XRCC5 XRCC6 YWHAB YWHAE YWHAG YWHAH YWHAQ YWHAZ
